Paper: PMC12525040
Source: Rummagene, which extracts columns of genes from supplementary tables. Genes are given as human symbols even where the study used another organism, and not in the table's order.

Column: ijms-26-09436.nxml-Table_1-Gene
Genes (5): GAPDH, SOX9, NANOG, POU5F1, KLF4
